Source: Rummagene, which extracts columns of genes from supplementary tables. Genes are given as human symbols even where the study used another organism, and not in the table's order.

Genes (7): ERMARD GNB1 HNF1B MED13L PAK2 PTHLH STS
Column: 41598_2020_Article_77400.nxml--OMIM_gene
Caption: In the 2**3**  Characteristics of fetuses with P/LP CNVs detected by 750 K SNP array among the 548 fetuses with ventriculomegaly–STSHNF1BGNB1ERMARDMED13LPAK2PTHLH

Paper: PMC7699619
